Source: Rummagene, which extracts columns of genes from supplementary tables. Genes are given as human symbols even where the study used another organism, and not in the table's order.

Genes (384): A2M ACTR2 ADAM10 ADAM12 ADAM15 ADAM17 ADAM9 ADM ADM2 AFDN AGRN AGT ALOX5AP AMH ANGPT1 ANOS1 ANXA1 APLN APOA1 APOC1 APOC2 APOD APOE APP AREG ARF1 ARPC5 AZGP1 B2M BDNF BGN BMP4 BMP7 BST2 BTC C1QB C3 C4A C4B C5 CALM1 CALM2 CALM3 CALR CAMP CCL13 CCL17 CCL18 CCL19 CCL2 CCL28 CCL5 CCL7 CCN1 CCN2 CD14 CD274 CD40LG CD47 CD48 CD55 CD58 CD59 CD6 CD70 CD99 CDH1 CEACAM6 CFH CGN CHAD CLCF1 CNTN4 COL11A1 COL14A1 COL16A1 COL18A1 COL1A1 COL1A2 COL2A1 COL3A1 COL4A1 COL4A2 COL4A4 COL4A5 COL4A6 COL5A1 COL5A2 COL6A1 COL6A2 COL6A3 COL7A1 COL8A1 COL9A2 COL9A3 COMP CP CTF1 CTHRC1 CXCL1 CXCL10 CXCL11 CXCL12 CXCL13 CXCL16 CXCL2 CXCL3 CXCL6 CXCL8 CXCL9 DCN DEFB1 DHH DLK1 DLK2 DLL1 DLL3 DLL4 DSC2 DSC3 DUSP18 EDA EDIL3 EFEMP1 EFEMP2 EFNA1 EFNA2 EFNA3 EFNA4 EFNA5 EFNB1 EFNB2 EFNB3 EGFL8 F10 F8 FABP5 FADD FARP2 FASLG FBLN1 FBN1 FGB FGF1 FGF11 FGF13 FGF14 FGF18 FGF19 FGF2 FGF7 FGF9 FGL1 FLT3LG FN1 FST FYN GAL GAS6 GDF11 GDF5 GNAI2 GNAS GPC3 GPC6 GPI GRP GSTP1 GZMB HAS2 HBEGF HEBP1 HMGB1 HRAS HSP90AA1 HSP90B1 HSPA8 HSPG2 ICAM1 ICAM2 ICAM3 ICAM4 ICAM5 IFNE IFNG IGF1 IGF2 IGFBP4 IL11 IL15 IL16 IL17B IL18 IL1B IL20 IL26 IL33 IL7 INHBA INHBB ITGB3BP JAG1 JAG2 JAM3 KITLG KLRB1 L1CAM LAMA1 LAMA2 LAMA3 LAMA4 LAMA5 LAMB1 LAMB2 LAMB3 LAMC1 LAMC2 LCN2 LGALS1 LGALS3BP LGALS8 LGALS9 LIF LIN7C LIPC LRP1B LRPAP1 LTB LTBP1 LTBP3 LTF LUM LY6G5C LYPD3 LYZ MADCAM1 MAPK1 MDK MELTF MFAP2 MFGE8 MMP1 MMP2 MMP7 MST1 MTMR4 NAMPT NDP NGF NID1 NLGN2 NLGN3 NMB NPB NPNT NPW NRG1 NRG2 NTF3 NTF4 NTN1 NTN4 NUCB2 NXPH3 OXT P4HB PAPLN PDAP1 PDCD1LG2 PDGFA PDGFB PDGFC PDGFD PGF PI3 PIGF PIP PKM PLA2G10 PLAT PLAU PLTP PODXL PODXL2 POMC PON2 PROC PROS1 PRSS23 PSAP PSEN1 PSPN PTDSS1 PTGS2 PTHLH PTMA PTN PVR QDPR RARRES2 RGMA RGMB RIMS2 RLN2 RPS27A RSPO1 RSPO3 RSPO4 RTN4 SAA1 SCGB3A1 SELPLG SEMA3A SEMA3B SEMA3C SEMA3D SEMA3F SEMA4A SEMA4B SEMA4C SEMA4D SEMA5A SEMA6A SEMA6D SEMA7A SERPINA1 SERPINE1 SERPINE2 SERPING1 SFRP1 SFTPD SLIT2 SLPI SORBS1 SPINT1 SPON2 SPP1 SPTAN1 SPTBN2 SYTL3 TAC1 TAC3 TCN2 TCTN1 TF TFPI TGFA TGFB1 TGFB2 TGFB3 TGM2 TGS1 THBS1 THPO TIMP1 TIMP2 TIMP3 TLN1 TNC TNF TNFSF10 TNFSF12 TNFSF13 TNFSF15 TNFSF9 TP53 TSLP UBA52 UBB UBC VCAM1 VCAN VCL VEGFA VEGFB VIM VTN WNT1 WNT3 WNT3A WNT4 WNT5A ZG16B ZP3
Column: Table_3.XLSX-LigMyoepi_RecepEpiLumMat-Unnamed_4
Caption: of TNBC analysis using LR hunting and SingleCellSignalR were listed in Supplementary Tables 2, **3**  Click here for additional data file

Genes (322): ABCA1 ACKR1 ACVR1 ACVR1B ACVR2A ACVR2B ADAM17 ADCY1 ADCY9 ADGRE5 ADGRG1 ADORA1 ADORA2B ADRA2A ADRB2 AGR2 AGTR1 ALCAM ALOX5 AMFR ASGR1 ATP6AP2 AVPR1A AXL BAMBI BCAM BEX3 BMPR1A BMPR1B BMPR2 BOC C5AR2 CACNA1C CALCR CAV1 CCR10 CCR6 CCR7 CCRL2 CD109 CD151 CD2 CD226 CD247 CD27 CD36 CD4 CD40 CD44 CD46 CD47 CD48 CD63 CD69 CD72 CD74 CD81 CD82 CD9 CD96 CDH2 CDON CEACAM1 CELSR1 CHRM1 CHRM3 CLEC2D CRHR1 CXCR3 CXCR4 DCBLD2 DDR1 DDR2 DSG1 DSG2 DYSF EDA2R EFNA3 EGFR ENG EPHA1 EPHA10 EPHA2 EPHA4 EPHA7 EPHB3 EPHB4 EPHB6 EPOR ERAP1 ERBB2 ERBB3 ERBB4 ERG28 EZR F11R F2R F3 FAS FGFR1 FGFR2 FGFR3 FGFR4 FGFRL1 FLT1 FLT3 FLT4 FPR1 FZD1 FZD3 FZD4 FZD5 FZD6 FZD7 GALR2 GFRA1 GFRA3 GJB2 GPC1 GPC2 GPC4 GPR162 GPR37 GPR37L1 GPR75 GRPR HAVCR2 HFE HTR2A IFITM1 IFNAR1 IFNAR2 IFNGR1 IFNGR2 IGF1R IGF2R IL10RB IL11RA IL15RA IL17RB IL17RC IL18BP IL1R1 IL1R2 IL1RAP IL20RA IL2RB IL2RG IL33R IL36R IL6ST IL7R INSR ITGA10 ITGA2 ITGA3 ITGA4 ITGA5 ITGA6 ITGA7 ITGA9 ITGAE ITGAL ITGAV ITGAX ITGB1 ITGB2 ITGB4 ITGB5 ITGB6 ITGB8 JMJD6 KCND1 KCNN4 KIDINS220 KIT KLRC1 KLRG1 KREMEN1 LDLR LEPR LGR4 LIFR LILRA4 LILRB2 LPAR3 LRP1 LRP11 LRP2 LRP5 LRP6 LRP8 LTBR LY96 MAGED1 MARCO MCAM MERTK MET MRC2 MSN MST1R MYLK NCR3 NCSTN NECTIN2 NEO1 NGFR NOTCH1 NOTCH2 NOTCH3 NOTCH4 NPTN NRP1 NRXN1 NRXN3 NT5E NTRK1 NTRK2 OCLN OXTR P2RX7 PDCD1 PDCD2 PDE1C PDGFRB PECAM1 PGAP6 PGRMC1 PILRA PLA2R1 PLAUR PLD2 PLPP6 PLSCR4 PLXNA1 PLXNA2 PLXNA3 PLXNB1 PLXNB2 PLXNB3 PLXNC1 PLXND1 PRLR PROCR PTCH1 PTCH2 PTPRA PTPRF PTPRG PTPRM PTPRS PTPRU PVR RAMP1 RAMP2 RAMP3 RET RHBDL2 RIPK1 ROBO1 ROR1 ROR2 RPSA RTN4R RTN4RL1 RXRA RYK S1PR3 SCARB1 SDC1 SDC2 SDC3 SDC4 SELL SIRPA SIRPB1 SIRPG SLC40A1 SMAD3 SORL1 SORT1 SPN ST14 TACR2 TEK TFRC TGFBR1 TGFBR2 TGFBR3 THBD TIGIT TLR1 TLR2 TLR5 TMEM222 TMEM67 TMPRSS6 TNFRSF10A TNFRSF10B TNFRSF10C TNFRSF10D TNFRSF11B TNFRSF12A TNFRSF14 TNFRSF19 TNFRSF1A TNFRSF1B TNFRSF21 TNFRSF25 TNFRSF9 TRADD TRAF2 TRAF3 TSPAN1 TYROBP UNC5A UNC5B VANGL1 VIPR1 VLDLR ZNRF3
Column: Table_3.XLSX-LigMyoepi_RecepEpiLumMat-Unnamed_5
Caption: of TNBC analysis using LR hunting and SingleCellSignalR were listed in Supplementary Tables 2, **3**  Click here for additional data file

Genes (105): ACTR2 ADAM15 AFDN AGRN ANOS1 ANXA1 APOE APP AREG ARF1 ARPC5 AZGP1 B2M BMP4 BMP8B C3 C4B CALM1 CALM2 CALM3 CALR CCL2 CCL28 CCN1 CCN2 CD14 CGN CHAD CLCF1 COL16A1 COL1A1 COL3A1 COL5A1 COL6A1 COL9A3 CXCL10 DCN DLL3 DSC2 DSC3 EFEMP1 EFNA1 EFNA3 FBLN1 FN1 GNAI2 GNAS GPC3 GPI HMGB1 HRAS HSP90AA1 HSP90B1 HSPA8 HSPG2 ICAM1 JAG2 KITLG LAMA4 LAMB3 LGALS1 LGALS3BP LGALS8 LRP1B LRPAP1 LTBP3 LTF LYPD3 MDK MFGE8 MMP7 MMP9 NAMPT PIP PKM PLAU PRSS23 PSAP PSEN1 PTDSS1 PTMA PTN RLN2 RPS27A RSPO1 RSPO3 SAA1 SERPINE1 TCTN1 THBS1 TIMP1 TIMP3 TLN1 TNF TNFSF10 TNFSF13 UBA52 UBB UBC VCL VEGFA VEGFB VIM WNT7B ZG16B
Column: Table_3.XLSX-LigMyoepi_RecepEpiLumMat-Unnamed_8
Caption: of TNBC analysis using LR hunting and SingleCellSignalR were listed in Supplementary Tables 2, **3**  Click here for additional data file

Genes (79): ACKR2 ADAM17 ADCY9 ADRB2 AGR2 AMFR BMPR1A CD151 CD44 CD46 CD47 CD63 CD74 CD81 DDR1 DSG2 EGFR EPHB3 EPHB6 EPOR ERBB2 ERBB3 ERBB4 F11R F2R FZD1 FZD4 HMMR IFITM1 IL17RC IL6ST INSR ITGA2 ITGA3 ITGA6 ITGAV ITGB1 ITGB5 ITGB6 JMJD6 LDLR LRP11 LRP5 LRP6 NCSTN NECTIN2 NOTCH2 NOTCH3 NPTN NRP1 OCLN PLAUR PLD2 PLXNB2 PTH2R PTPRU RAMP2 S1PR3 SCARB1 SDC1 SDC2 SDC4 SORL1 SORT1 TFRC TGFBR1 TLR5 TMEM222 TMEM67 TNFRSF10A TNFRSF10B TNFRSF11B TNFRSF14 TNFRSF1A TNFRSF21 TRADD TSPAN1 VANGL1 VIPR1
Column: Table_3.XLSX-LigMyoepi_RecepEpiLumMat-Unnamed_9
Caption: of TNBC analysis using LR hunting and SingleCellSignalR were listed in Supplementary Tables 2, **3**  Click here for additional data file

Genes (173): ACTR2 ADAM10 ADAM15 ADAM17 ADM AFDN AGT ALOX5AP ANXA1 APOE APP AREG ARF1 ARPC5 B2M BCAN BGN BMP2 BMP4 BST1 BTC C6orf15 CALM1 CALM2 CALM3 CALR CCL21 CCN1 CCN2 CD55 CDH1 CLCF1 COL14A1 COL16A1 COL18A1 COL1A2 COL2A1 COL3A1 COL4A1 COL4A2 COL4A5 COL5A1 COL5A2 COL6A1 COL6A2 COL6A3 COL7A1 CP CXCL11 CXCL12 CXCL16 CXCL2 CXCL3 DCN DLK2 DLL1 DSC2 DSC3 EFEMP1 EFEMP2 EFNA1 EFNA4 EFNB3 FABP5 FADD FBLN1 FGF1 FGF13 FGF14 FGF18 FGF7 FIRRM FN1 FST GAL GNAI2 GNAS GPC3 GPI GSTP1 HBEGF HEBP1 HMGB1 HRAS HSP90AA1 HSP90B1 HSPA8 HSPG2 ICAM1 ICAM4 IGFBP4 IL11 IL6 ITGB3BP JAG1 JAM3 LAMA1 LAMA3 LAMA4 LAMB1 LAMB2 LAMB3 LAMC1 LAMC2 LGALS1 LGALS3BP LGALS8 LIN7C LRPAP1 LTBP1 LTBP3 LUM LYPD3 MAPK1 MDK MELTF MFGE8 MMP7 MTMR4 NAMPT NDP NPB NRG1 NUCB2 PKM PLAU PLTP PRSS23 PSAP PTDSS1 PTGS2 PTHLH PTMA PTN RGMB RPS27A RSPO3 RTN4 SAA1 SEMA3B SEMA3C SEMA4A SEMA4C SEMA6A SERPINE1 SFRP1 SLIT3 SORBS1 SPINT1 SPP1 SPTAN1 TCTN1 TF TGFB2 TGS1 THBS1 TIMP1 TIMP2 TIMP3 TLN1 TNC TNFSF10 TNFSF12 TP53 UBA52 UBB UBC VCAN VCL VEGFA VEGFB VIM VWF
Column: Table_3.XLSX-LigMyoepi_RecepEpiLumMat-Unnamed_16
Caption: of TNBC analysis using LR hunting and SingleCellSignalR were listed in Supplementary Tables 2, **3**  Click here for additional data file

Genes (143): ABCA1 ACKR3 ACVR1 ADAM17 ADCY7 ADGRE2 ADGRE5 ADRA2A ADRB2 AGR2 AGTR1 ALOX5 AMFR AQP1 BMPR1A BMPR2 CAV1 CD151 CD36 CD44 CD46 CD47 CD63 CD74 CD79A CD81 CD82 CD9 CELSR1 CXCR4 DDR1 DDR2 DSG2 EGFR ENG EPHA1 EPHA2 EPHB3 EPHB4 ERAP1 ERBB2 ERBB3 ERBB4 F11R F3 FAS FGFR1 FGFR2 FGFRL1 FZD4 FZD6 FZD8 GALR2 GP6 GPC1 GPC2 GPC4 GPR37 HFE IGF1R IGF2R IL17RC IL6R IL6ST INSR ITGA2 ITGA3 ITGA5 ITGA6 ITGAE ITGAV ITGB1 ITGB4 ITGB5 ITGB6 ITGB8 JMJD6 LDLR LGR4 LIFR LRP2 LRP5 LRP6 LY96 NCSTN NECTIN2 NEO1 NOTCH1 NOTCH2 NOTCH3 NRP1 PDE1C PLAUR PLD2 PLSCR4 PLXNA1 PLXNA2 PLXNB2 PLXND1 PRLR PTPRA PTPRF PTPRM PTPRS PTPRU RAMP2 RET RIPK1 ROBO2 RPSA RTN4RL1 RXRA S1PR3 SCARB1 SCN8A SDC1 SDC2 SDC3 SDC4 SLC40A1 SMAD3 SORL1 SORT1 ST14 TFRC TGFBR1 TGFBR2 TGFBR3 THBD TLR2 TMEM222 TMEM67 TNFRSF10A TNFRSF10B TNFRSF10D TNFRSF11B TNFRSF12A TNFRSF19 TNFRSF21 TRAF2 TSPAN1 VANGL1 VIPR1
Column: Table_3.XLSX-LigMyoepi_RecepEpiLumMat-Unnamed_17
Caption: of TNBC analysis using LR hunting and SingleCellSignalR were listed in Supplementary Tables 2, **3**  Click here for additional data file

Genes (234): A2M ACTR2 ADA ADAM10 ADAM12 ADAM15 ADAM17 ADAM28 ADAM9 ADM AFDN AGRN ANGPT1 APOC1 APOC2 APOE APP AREG ARF1 ARPC5 B2M BGN BST1 BTLA C1QA C1QB C3 CALCA CALM1 CALM2 CALM3 CALR CCL19 CCL2 CCL20 CCL28 CCL3 CCL4 CCL5 CCL8 CCN1 CD14 CD200 CD22 CD274 CD34 CD47 CD48 CD55 CD58 CD59 CD70 CD80 CD86 CDH1 CFH CKLF COL14A1 COL16A1 COL18A1 COL1A1 COL1A2 COL3A1 COL4A2 COL5A1 COL6A1 COL6A2 COL6A3 COL9A2 CTF1 CXCL10 CXCL11 CXCL12 CXCL16 CXCL9 DLK1 DUSP18 EBI3 EFNA4 EFNB1 EREG F10 F13A1 FABP5 FADD FARP2 FBLN1 FBN1 FGF20 FGF7 FN1 FYN GAS6 GDF11 GNAI2 GNAS GPC3 GPI GSTP1 HBEGF HGF HLA-A HLA-B HLA-C HLA-E HLA-F HLA-G HMGB1 HSP90AA1 HSP90B1 HSPA8 HSPG2 ICAM1 ICAM2 ICAM3 ICAM4 ICOSLG IFNL1 IGF1 IGF2 IL10 IL15 IL16 IL18 IL1A IL1B IL23A IL24 IL27 IL6 IL7 INHBA INSL3 IRAK4 ITGB2 ITGB3BP JAG1 LAMA4 LAMB2 LAMB3 LAMC1 LAMC3 LGALS1 LGALS3BP LGALS9 LIF LILRB4 LPL LRP1B LRPAP1 LTB LTBP1 LUM LY6G5C LYZ MADCAM1 MDK MFNG MICA MMP9 MRC1 MYOC NAMPT NID1 NRG4 NUCB2 OSM P4HB PDGFB PECAM1 PKM PLAT PLAU POMC PROC PROS1 PSAP PSEN1 PTDSS1 PTGS2 PTHLH PTMA PVR RARRES2 RGMA RPS27A RTN4 SELPLG SEMA3C SEMA4A SEMA4D SEMA7A SERPINA1 SERPINE1 SERPING1 SFRP1 SFTPD SPON2 SPP1 SPTAN1 ST6GAL1 TCTN1 TFPI TGFA TGFB1 TGFB2 TGS1 THBS1 THBS2 TIMP1 TIMP2 TIMP3 TLN1 TNC TNF TNFSF10 TNFSF12 TNFSF13B TNFSF14 TNFSF15 TNFSF4 TNFSF9 TP53 UBA52 UBB UBC VCAM1 VCAN VCL VEGFA VEGFB VIM WNT5A ZG16B
Column: Table_2.XLSX-Myeloid-CD4_Tcell-Table_S2_LR_hunting_analysis_results_for_TNBC_data
Caption: full ranking lists of TNBC analysis using LR hunting and SingleCellSignalR were listed in **Supplementary Tables 2**  Click here for additional data file

Genes (188): ACKR2 ACVR1 ACVR2A ACVR2B ADAM17 ADCY7 ADGRE5 ADRA2B ADRB2 AMFR APLP2 AXL BMPR2 C3AR1 C5AR2 CANX CAV1 CCR2 CCR4 CCR5 CCR6 CCR7 CCRL2 CD109 CD151 CD2 CD200R1 CD22 CD226 CD247 CD27 CD28 CD36 CD38 CD3D CD3G CD4 CD40 CD44 CD46 CD47 CD48 CD63 CD69 CD74 CD79A CD81 CD82 CD9 CD96 CR1 CTLA4 CXCR3 CXCR4 CXCR6 DPP4 ENG EPHA1 EPHA4 EPHB6 ERAP1 ERBB2 ERBB3 ESAM EZR F11R F2R FAS FGFR1 FZD3 FZD6 FZD7 GPIHBP1 GPR162 HAVCR2 HLA-F ICOS IFITM1 IGF2R IL10RA IL10RB IL12RB1 IL15RA IL18BP IL18R1 IL18RAP IL1RAP IL23R IL27RA IL2RA IL2RB IL2RG IL6R IL6ST IL7R INSR ITGA1 ITGA11 ITGA2 ITGA4 ITGA5 ITGA6 ITGAE ITGAL ITGB1 ITGB2 ITGB5 ITGB6 ITGB7 ITGB8 JMJD6 KCNA3 KCNN4 KCNQ1 KCNQ3 KIR3DL2 KLRC1 KLRC2 KLRG1 KLRK1 LAIR1 LDLR LRP1 LTBR LY96 MC1R MCAM MRC2 MSN MYLK NCSTN NOTCH1 NOTCH2 NRP1 PDCD1 PDE1B PGAP6 PLAUR PLXNA1 PLXNA3 PLXND1 PRLR PTGDR PTGIR PTPRA PTPRC PTPRM RIPK1 RPSA RTN4R RXRA RYK S1PR1 S1PR4 SCARB1 SELL SELP SIRPG SLC16A4 SMAD3 SORL1 SPN TFRC TGFBR1 TGFBR2 TGFBR3 THBD THY1 TIGIT TLR1 TLR7 TMEM67 TNFRSF10A TNFRSF10B TNFRSF10D TNFRSF12A TNFRSF13B TNFRSF13C TNFRSF14 TNFRSF1A TNFRSF1B TNFRSF25 TNFRSF4 TRADD TRAF2 VANGL1 VIPR1 VLDLR
Column: Table_2.XLSX-Myeloid-CD4_Tcell-Unnamed_1
Caption: full ranking lists of TNBC analysis using LR hunting and SingleCellSignalR were listed in **Supplementary Tables 2**  Click here for additional data file

Genes (430): A2M ACTR2 ADA ADAM10 ADAM12 ADAM15 ADAM17 ADAM23 ADAM28 ADAM9 ADM ADM2 AFDN AGRN ALOX5AP AMH ANGPT2 ANGPTL4 ANOS1 ANXA1 APOA1 APOC2 APOD APOE APP AREG ARF1 ARPC5 ASIP AZGP1 B2M BGN BMP2 BMP7 BMP8B BSG BST1 BST2 BTLA C1QA C1QB C3 C4BPA C5 CALCB CALM1 CALM2 CALM3 CALR CAMP CCL1 CCL13 CCL17 CCL18 CCL19 CCL2 CCL20 CCL21 CCL22 CCL23 CCL24 CCL28 CCL3 CCL4 CCL5 CCL7 CCL8 CCN1 CCN2 CD14 CD1D CD200 CD22 CD24 CD274 CD34 CD36 CD40LG CD47 CD48 CD55 CD58 CD59 CD6 CD70 CD80 CD86 CD99 CDH1 CFH CGN CHAD CKLF CLCF1 CLEC2B COL11A1 COL14A1 COL16A1 COL18A1 COL1A1 COL1A2 COL3A1 COL4A1 COL4A2 COL4A5 COL5A2 COL6A1 COL6A2 COL6A3 COL7A1 COL8A1 COL9A1 COL9A2 COL9A3 COMP CP CSF1 CSF3 CTF1 CTHRC1 CX3CL1 CXCL1 CXCL10 CXCL11 CXCL12 CXCL13 CXCL16 CXCL2 CXCL3 CXCL6 CXCL8 CXCL9 DCN DEFB1 DKK1 DKK2 DLK1 DLK2 DLL1 DLL3 DSC2 DUSP18 EBI3 EDA EDN1 EFEMP2 EFNA1 EFNA3 EFNA4 EFNA5 EFNB1 EFNB2 EGF EGFL8 EREG F10 F12 F13A1 F8 FABP5 FADD FARP2 FASLG FBLN1 FBN1 FGF1 FGF10 FGF11 FGF13 FGF17 FGF18 FGF2 FGF7 FIRRM FLT3LG FN1 FST FYN GAS6 GDF10 GDF11 GNAI2 GNAS GPC3 GPI GSTP1 GZMB HBEGF HEBP1 HGF HLA-A HLA-B HLA-C HLA-E HLA-F HLA-G HMGB1 HP HRAS HSP90AA1 HSP90B1 HSPA1A HSPA8 HSPG2 ICAM1 ICAM2 ICAM3 ICAM4 ICAM5 ICOSLG IFNB1 IFNG IFNL1 IGF1 IGF2 IGFBP4 IL10 IL12B IL15 IL16 IL18 IL1A IL1B IL1RN IL21 IL23A IL27 IL34 IL6 IL7 INHA INHBA INHBB INHBC IRAK4 ITGB2 JAG1 JAG2 JAM3 KITLG KLRB1 L1CAM LAMA1 LAMA2 LAMA3 LAMA4 LAMA5 LAMB1 LAMB2 LAMB3 LAMC1 LAMC2 LAMC3 LEP LGALS1 LGALS3BP LGALS8 LGALS9 LIF LILRB4 LIN7C LIPC LIPH LPL LRPAP1 LTA LTB LTF LUM LY6G5C LY86 LYPD3 LYZ MADCAM1 MDK MELTF MFAP2 MFAP5 MFGE8 MFNG MICA MICB MMP12 MMP2 MMP7 MMP9 MRC1 MTMR4 NAMPT NCAM1 NID1 NMU NPNT NRG1 NRG2 NRG4 NTF3 NUCB2 ORM1 OSM OXT PAPLN PDAP1 PDCD1LG2 PDGFA PDGFB PDGFC PDGFD PECAM1 PENK PGF PI3 PIGF PIP PKM PLAT PLAU PLTP PODXL PODXL2 POMC PROC PROS1 PRSS23 PSAP PSEN1 PSPN PTDSS1 PTGS2 PTHLH PTMA PTN PVR QDPR QRFP RARRES2 RGMA RGMB RLN2 RNASE2 RPS19 RPS27A RSPO1 RSPO3 RTN4 S100A1 S100A8 S100A9 SAA1 SCGB3A1 SCT SELPLG SEMA3A SEMA3C SEMA3D SEMA3E SEMA4A SEMA4B SEMA4C SEMA4D SEMA5A SEMA6D SEMA7A SERPINA1 SERPINC1 SERPINE1 SERPINE2 SERPING1 SFRP1 SFTPD SHBG SLIT1 SLPI SPINK1 SPINT1 SPON2 SPP1 SPTAN1 ST6GAL1 SYK TAC1 TCN2 TCTN1 TF TFPI TG TGFA TGFB1 TGFB2 TGFB3 TGM2 TGS1 THBS1 THBS2 TIMP1 TIMP2 TIMP3 TNC TNF TNFSF10 TNFSF12 TNFSF13 TNFSF13B TNFSF14 TNFSF15 TNFSF18 TNFSF4 TNFSF8 TNFSF9 TP53 UBA52 UBB UBC UCN2 ULBP2 VCAM1 VCAN VEGFA VEGFB VIM VTN VWF WNT1 WNT5A WNT7A XCL1 XCL2 YARS1 ZG16B ZP3
Column: Table_2.XLSX-Myeloid-CD4_Tcell-Unnamed_6
Caption: full ranking lists of TNBC analysis using LR hunting and SingleCellSignalR were listed in **Supplementary Tables 2**  Click here for additional data file

Genes (360): ABCA1 ACKR1 ACVR1 ACVR1B ACVR2A ACVR2B ACVRL1 ADAM17 ADCY7 ADCY9 ADGRE2 ADGRE5 ADGRG1 ADGRL4 ADRB2 AGR2 ALCAM ALOX5 AMFR APLP2 AQP1 ATP1A3 ATRN AXL BAMBI BCAM BMPR1A BMPR2 C3AR1 C5AR1 C5AR2 CACNA1C CALCRL CANX CAV1 CCR1 CCR10 CCR2 CCR4 CCR5 CCR6 CCR7 CCR8 CCRL2 CD109 CD151 CD180 CD19 CD1A CD1B CD2 CD200R1 CD22 CD226 CD244 CD247 CD27 CD28 CD36 CD38 CD3D CD3G CD4 CD40 CD44 CD46 CD47 CD48 CD63 CD69 CD72 CD74 CD79A CD80 CD81 CD82 CD9 CD93 CD96 CELSR1 CHRM3 CLDN4 CLEC2D COL13A1 CRHR1 CSF1R CSPG4 CTLA4 CX3CR1 CXCR1 CXCR3 CXCR4 CXCR5 CXCR6 DCBLD2 DDR1 DPP4 DSG1 DSG2 DYSF EDA2R EDAR EDNRA EDNRB EFNA3 EGFR ENG EPHA1 EPHA2 EPHA4 EPHA7 EPHB3 EPHB4 EPHB6 EPOR ERAP1 ERBB2 ERBB3 ERG28 ESAM EZR F11R F2R F3 FAS FCGR2A FGFR1 FGFRL1 FLT1 FLT3 FLT4 FPR1 FPR3 FZD1 FZD3 FZD6 FZD7 GFRA1 GP1BA GPC1 GPC2 GPR84 GRM4 HAVCR2 HFE HLA-F HMMR ICOS IFITM1 IFNAR1 IFNAR2 IFNGR1 IFNGR2 IFNLR1 IGF1R IGF2R IL10RA IL10RB IL12RB1 IL12RB2 IL15RA IL17RC IL18BP IL18R1 IL18RAP IL1R1 IL1RAP IL21R IL27RA IL2RA IL2RB IL2RG IL36R IL6R IL6ST IL7R INSR ITGA1 ITGA2 ITGA3 ITGA4 ITGA5 ITGA6 ITGA9 ITGAE ITGAL ITGAM ITGAV ITGAX ITGB1 ITGB2 ITGB4 ITGB6 ITGB7 ITGB8 JMJD6 KCNA3 KCND1 KCND2 KCNN4 KCNQ1 KCNQ5 KEL KIR2DL1 KIR2DL3 KIR2DL4 KIR3DL2 KLRC1 KLRD1 KLRF1 KLRG1 KLRK1 KREMEN2 LAIR1 LDLR LEPR LGR6 LILRA4 LILRB2 LPAR2 LRP1 LRP11 LRP2 LRP5 LRP6 LTBR LY96 MARCO MC1R MCAM MERTK MET MGRN1 MRC2 MSN MYLK NCR3 NCSTN NECTIN2 NEO1 NMUR1 NOTCH1 NOTCH2 NOTCH3 NOTCH4 NPTN NRP1 NRP2 NT5E NTRK1 NTRK2 OCLN OGFR OXTR P2RX7 P2RY14 PDCD1 PDCD2 PDGFRA PDGFRB PECAM1 PGAP6 PGRMC1 PILRA PLAUR PLD2 PLPP6 PLSCR4 PLXNA1 PLXNA3 PLXNB1 PLXNB2 PLXNC1 PLXND1 PRLR PROCR PTGDR PTGDR2 PTGIR PTPRA PTPRC PTPRF PTPRM PTPRZ1 RAMP1 RAMP2 RAMP3 RET RIPK1 ROBO1 ROBO3 RPSA RTN4R RXRA RYK S1PR1 S1PR4 S1PR5 SCARB1 SDC1 SDC2 SDC4 SELE SELL SELP SIRPA SIRPG SLC16A4 SLC37A1 SLC40A1 SMAD3 SORL1 SORT1 SPN ST14 TACR1 TBXA2R TFR2 TFRC TGFBR1 TGFBR2 TGFBR3 THY1 TIE1 TIGIT TLR1 TLR2 TLR4 TLR5 TLR6 TLR9 TMEM222 TMEM67 TNFRSF10A TNFRSF10B TNFRSF10C TNFRSF10D TNFRSF12A TNFRSF13C TNFRSF14 TNFRSF18 TNFRSF1A TNFRSF1B TNFRSF25 TNFRSF4 TNFRSF8 TNFRSF9 TRADD TRAF2 TRAF3 TREM2 TSHR TSPAN1 TYROBP UNC5B VANGL1 VIPR1 VIPR2 VTCN1 XCR1
Column: Table_2.XLSX-Myeloid-CD4_Tcell-Unnamed_7
Caption: full ranking lists of TNBC analysis using LR hunting and SingleCellSignalR were listed in **Supplementary Tables 2**  Click here for additional data file

Genes (265): A2M ACTR2 ADA ADAM10 ADAM12 ADAM15 ADAM17 ADAM28 ADAM9 ADCYAP1 ADM AFDN AGRN ANGPT1 ANOS1 ANXA1 APOC1 APOC2 APOE APP AREG ARF1 ARPC5 ASIP AZGP1 B2M BGN BMP2 BMP4 BST1 C1QB C3 CALM1 CALM2 CALM3 CALR CCL11 CCL13 CCL18 CCL19 CCL2 CCL20 CCL22 CCL3 CCL4 CCL5 CCL7 CCL8 CCN1 CCN2 CD14 CD200 CD22 CD24 CD274 CD47 CD48 CD55 CD58 CD59 CD6 CD70 CD80 CD86 CDH1 CFH CGA CKLF CLEC3A COL11A1 COL18A1 COL1A1 COL1A2 COL3A1 COL5A1 COL5A2 COL6A1 COL6A2 COL6A3 COL9A2 CTHRC1 CXCL10 CXCL11 CXCL12 CXCL13 CXCL16 CXCL9 DCN DEFB1 DLK1 DLL1 DUSP18 EBI3 EFNA1 EFNA3 EFNB1 EFNB2 EPGN EREG F13A1 F8 FABP5 FADD FARP2 FASLG FBLN1 FBN1 FGF11 FN1 FYN GAS6 GDF11 GNAI2 GNAS GPC6 GSTP1 GZMB HBEGF HDC HGF HLA-A HLA-B HLA-C HLA-F HLA-G HMGB1 HRAS HSP90AA1 HSP90B1 HSPA8 ICAM1 ICAM2 ICAM3 ICAM4 ICAM5 ICOSLG IFNG IGF1 IL10 IL13 IL15 IL16 IL18 IL1B IL23A IL27 IL6 IL7 INHBA INSL3 ITGB2 ITGB3BP JAG1 KLRB1 LAMA2 LAMA5 LAMB2 LAMB3 LAMC1 LGALS1 LGALS3BP LGALS9 LIF LILRB4 LIN7C LIPH LPL LRPAP1 LTB LTBP3 LTF LUM LY6G5C LYZ MAPK1 MDK MELTF MFAP2 MFAP5 MFGE8 MFNG MMP1 MMP12 MMP7 MMP9 MRC1 MTMR4 NAMPT NUCB2 OMG OSM PDCD1LG2 PDGFB PECAM1 PIP PKM PLAT PLAU PLTP PODXL PODXL2 POMC PROC PROS1 PRSS23 PSAP PSEN1 PTDSS1 PTMA PVR RARRES2 RGMB RPS19 RPS27A RTN4 SCT SELPLG SEMA3A SEMA3C SEMA4A SEMA4C SEMA4D SEMA4G SEMA7A SERPINA1 SERPINE1 SERPING1 SFRP1 SLPI SPINT1 SPON2 SPP1 SPTAN1 TCTN1 TFPI TGFA TGFB1 TGFB2 TGM2 TGS1 THBS1 THBS2 TIMP1 TIMP2 TLN1 TNC TNF TNFSF10 TNFSF12 TNFSF13 TNFSF14 TNFSF15 TNFSF8 TNFSF9 UBA52 UBB UBC VCAM1 VCAN VCL VEGFA VEGFB VIM WNT5A ZG16B
Column: Table_2.XLSX-Myeloid-CD4_Tcell-Unnamed_12
Caption: full ranking lists of TNBC analysis using LR hunting and SingleCellSignalR were listed in **Supplementary Tables 2**  Click here for additional data file

Genes (205): ABCA1 ACVR1 ADCY7 ADGRE5 ADGRG1 ADRA2B ADRB2 ALCAM APLP2 BAMBI BCAM BMPR1A BMPR2 C3AR1 C5AR1 CANX CAV1 CCR1 CCR2 CCR4 CCR5 CCR6 CCR7 CCRL2 CD109 CD151 CD2 CD200R1 CD226 CD244 CD247 CD27 CD28 CD38 CD3D CD3G CD4 CD44 CD46 CD47 CD48 CD63 CD69 CD74 CD79A CD80 CD81 CD82 CD9 CD96 CLEC2B CLEC2D CRHR1 CTLA4 CXCR3 CXCR4 CXCR5 CXCR6 DDR1 DPP4 EFNA3 EGFR ENG EPHA4 EPHB6 ERAP1 ERBB4 ERG28 EZR F11R F2R FAS FGFR1 FGFR2 FGFR4 FZD5 FZD6 GPC1 GPC2 HAVCR2 HFE HLA-F HMMR HRH2 ICOS IFITM1 IFNGR1 IFNGR2 IGF2R IL10RA IL10RB IL12RB1 IL12RB2 IL13RA1 IL15RA IL18BP IL18R1 IL18RAP IL27RA IL2RA IL2RB IL2RG IL4R IL6R IL6ST IL7R INSR ITGA1 ITGA11 ITGA2 ITGA4 ITGA5 ITGA6 ITGA8 ITGAE ITGAL ITGAV ITGB1 ITGB2 ITGB5 ITGB6 ITGB7 JMJD6 KCNA3 KCNN4 KLRG1 LAIR1 LDLR LILRB1 LINGO1 LPAR2 LRP1 LRP11 LRP8 LTBR LY96 MGRN1 MRC2 MSN MYLK2 NCSTN NECTIN2 NOTCH1 NOTCH2 NPTN OSMR PDCD1 PDCD2 PECAM1 PGAP6 PGRMC1 PLAUR PLD2 PLPP6 PLXNA1 PLXNA3 PLXNB1 PLXNB2 PLXND1 PRLR PTPRA PTPRC PTPRF PTPRU RIPK1 RPSA RXRA S1PR1 S1PR4 SDC1 SDC4 SELL SELP SIRPG SMAD3 SORL1 SPN ST14 TFRC TGFBR1 TGFBR2 TGFBR3 THY1 TIGIT TLR5 TMEM222 TMEM67 TNFRSF10A TNFRSF10B TNFRSF12A TNFRSF14 TNFRSF1A TNFRSF1B TNFRSF21 TNFRSF25 TNFRSF8 TNFRSF9 TRADD TRAF2 TSHR TSPAN1 TYRO3 VANGL1 VIPR1 VLDLR
Column: Table_2.XLSX-Myeloid-CD4_Tcell-Unnamed_13
Caption: full ranking lists of TNBC analysis using LR hunting and SingleCellSignalR were listed in **Supplementary Tables 2**  Click here for additional data file

Genes (365): ACTR2 ADA ADAM10 ADAM12 ADAM15 ADAM17 ADAM23 ADAM28 ADAM9 ADCYAP1 ADM AFDN AGRN ANGPT1 ANOS1 ANXA1 APOA1 APOA2 APOC2 APOD APOE APP ARF1 ARPC5 ASIP B2M BDNF BGN BMP2 BMP5 BMP7 BMP8B BST1 BTC BTLA C1QA C3 C4A C4B CALCA CALCB CALM1 CALM2 CALM3 CALR CAMP CCL11 CCL13 CCL14 CCL17 CCL18 CCL19 CCL2 CCL20 CCL22 CCL23 CCL24 CCL26 CCL3 CCL4 CCL5 CCL7 CCL8 CCN1 CCN2 CD14 CD200 CD22 CD274 CD34 CD36 CD40LG CD47 CD48 CD55 CD58 CD59 CD5L CD6 CD70 CD80 CD86 CDH1 CFH CGN CHAD CKLF CLCF1 CNTF COL14A1 COL16A1 COL18A1 COL1A1 COL1A2 COL3A1 COL4A1 COL4A4 COL4A5 COL4A6 COL5A1 COL5A2 COL6A1 COL6A2 COL6A3 COL7A1 COL8A1 COL9A2 COL9A3 CORT CP CSF2 CTF1 CTHRC1 CXCL10 CXCL11 CXCL12 CXCL13 CXCL16 CXCL9 DEFB1 DKK1 DLK2 DLL1 DSC2 DUSP18 EBI3 EDA EDIL3 EFEMP2 EFNA1 EFNA3 EFNA4 EFNA5 EFNB1 EFNB2 EGFL8 EREG F13A1 F8 FABP5 FADD FARP2 FASLG FBLN1 FBN1 FGF1 FGF11 FGF13 FGF2 FGF22 FGF5 FN1 FYN GAS6 GDF11 GDF5 GDF9 GIP GNAI2 GNAS GPC3 GPI GSTP1 GZMB HAS2 HBEGF HGF HLA-A HLA-B HLA-C HLA-E HLA-F HLA-G HMGB1 HP HRAS HSP90B1 HSPA8 HSPG2 ICAM1 ICAM2 ICAM3 ICAM4 ICAM5 ICOSLG IFNB1 IFNG IFNL1 IGF1 IGF2 IGFL2 IGFL3 IL10 IL11 IL12A IL13 IL15 IL16 IL17C IL18 IL1A IL1B IL2 IL23A IL24 IL27 IL34 IL6 IL7 INHBA INHBB INHBE INSL3 JAG1 JAG2 JAM3 KITLG KLRB1 L1CAM LAMA1 LAMA2 LAMA3 LAMA4 LAMA5 LAMB1 LAMB2 LAMB3 LAMC1 LGALS1 LGALS3BP LGALS8 LGALS9 LHB LIF LILRB4 LIN7C LPL LRP1B LRPAP1 LTA LTB LUM LY6G5C LYZ MADCAM1 MATN1 MDK MELTF MFAP2 MFAP5 MFGE8 MFNG MICA MICB MMP12 MMP7 MMP9 MRC1 MTMR4 NCAM1 NGF NID1 NPNT NRG1 NRG2 NUCB2 OMG OSM PDCD1LG2 PDGFB PECAM1 PF4 PGF PI3 PKM PLAT PLAU PLTP PODXL PODXL2 POMC PRND PROS1 PRSS23 PSEN1 PTDSS1 PTGS2 PTHLH PTMA PTN PVR QDPR QRFP RARRES2 RPS27A RSPO2 RSPO3 RTN4 SAA1 SELPLG SEMA3A SEMA3B SEMA3C SEMA3E SEMA3G SEMA4A SEMA4B SEMA4C SEMA4D SEMA4F SEMA7A SERPINE1 SERPING1 SFRP1 SFTPD SLIT1 SLIT2 SLPI SORBS1 SPON2 SPP1 SPTAN1 SYK TCTN1 TFPI TGFA TGFB1 TGFB2 TGFB3 TGM2 TGS1 THBS1 TIMP1 TIMP2 TIMP3 TNC TNF TNFSF10 TNFSF12 TNFSF13 TNFSF13B TNFSF14 TNFSF15 TNFSF18 TNFSF4 TNFSF8 TNFSF9 TP53 TSLP UBA52 UBB UBC UCN UCN2 VCAM1 VCAN VEGFA VEGFC VIM VTN WNT1 WNT2B WNT5A WNT7B ZG16B
Column: Table_2.XLSX-Myeloid-CD4_Tcell-Unnamed_18
Caption: full ranking lists of TNBC analysis using LR hunting and SingleCellSignalR were listed in **Supplementary Tables 2**  Click here for additional data file

Genes (249): ABCA1 ACVR1 ACVR1B ACVR2A ACVR2B ADAM17 ADCY7 ADCY9 ADGRE2 ADGRE5 ADGRG1 ADRB2 ALCAM AMFR APLP2 AQP1 ATP1A3 ATRN AXL BAMBI BEX3 BMPR1A C3AR1 CANX CAV1 CCR1 CCR2 CCR4 CCR5 CCR6 CCR7 CCR8 CCRL2 CD109 CD151 CD2 CD200R1 CD226 CD244 CD247 CD27 CD28 CD38 CD3D CD3G CD4 CD40 CD44 CD46 CD47 CD48 CD5 CD53 CD63 CD69 CD72 CD74 CD81 CD82 CD9 CD93 CD96 CLEC2D CR1 CRHR1 CSF1R CTLA4 CXCR3 CXCR4 CXCR5 CXCR6 DCBLD2 DDR1 DDR2 DPP4 DSG2 DYSF EDA2R ENG EPHA1 EPHA4 EPHB3 EPHB6 EPOR ERAP1 ERBB2 ERG28 EZR F11R F2R FAS FCGR2A FGFR1 FGFRL1 FZD3 FZD4 FZD6 GPC1 HAVCR2 HFE HLA-F ICOS IFITM1 IFNAR1 IFNAR2 IFNGR1 IFNGR2 IGF2R IGFLR1 IL10RA IL10RB IL11RA IL12RB1 IL12RB2 IL15RA IL17RC IL17RE IL18BP IL18R1 IL18RAP IL1RAP IL23R IL27RA IL2RA IL2RB IL2RG IL4R IL6R IL6ST IL7R ITGA1 ITGA2 ITGA3 ITGA4 ITGA5 ITGA6 ITGAE ITGAL ITGAM ITGAV ITGB1 ITGB2 ITGB7 JMJD6 KCNA3 KCNN4 KCNQ1 KIDINS220 KIR3DL2 KLRC1 KLRD1 KLRG1 KLRK1 LAIR1 LDLR LEPR LGR4 LGR6 LPAR3 LRP5 LRP8 LTBR LY96 LYVE1 MERTK MGRN1 MSN MYLK NCR3 NCSTN NECTIN2 NGFR NOTCH1 NOTCH2 NRP2 NT5E NTRK1 ORAI2 OSMR P2RX7 P2RY14 PDCD1 PDCD2 PECAM1 PGAP6 PGRMC1 PLAUR PLD2 PLPP6 PLXNA3 PLXNB2 PLXNC1 PLXND1 PTGDR PTGIR PTPRA PTPRC PVR RAMP3 RIPK1 ROBO3 RPSA RTN4R RXRA RYK S1PR1 S1PR4 SCARB1 SCARF1 SDC1 SDC4 SELL SELP SIRPG SLC16A4 SLC40A1 SMAD3 SORL1 SPN SSTR3 TFRC TGFBR1 TGFBR2 TGFBR3 TIGIT TLR1 TLR6 TMEM222 TMEM67 TNFRSF10A TNFRSF10B TNFRSF10D TNFRSF12A TNFRSF13B TNFRSF14 TNFRSF18 TNFRSF1A TNFRSF1B TNFRSF25 TNFRSF4 TNFRSF8 TNFRSF9 TRADD TRAF2 TRAF3 TRPC3 TSPAN1 VANGL1 VIPR1
Column: Table_2.XLSX-Myeloid-CD4_Tcell-Unnamed_19
Caption: full ranking lists of TNBC analysis using LR hunting and SingleCellSignalR were listed in **Supplementary Tables 2**  Click here for additional data file

Genes (276): A2M ACTR2 ADA ADAM10 ADAM12 ADAM15 ADAM17 ADAM28 ADAM9 ADM AFDN AGRN ALOX5AP ANOS1 ANXA1 APOA1 APOC2 APOE APP AREG ARPC5 ASIP AZGP1 B2M BST1 BTC BTLA C1QA C1QB C3 C6orf15 CALM1 CALM2 CALM3 CALR CCL13 CCL17 CCL18 CCL19 CCL2 CCL20 CCL21 CCL3 CCL4 CCL5 CCL7 CCL8 CCN1 CCN2 CD14 CD200 CD22 CD24 CD274 CD47 CD48 CD55 CD58 CD59 CD6 CD70 CD80 CD86 CDH1 CEACAM6 CFH CGN CKLF CLCF1 COL16A1 COL18A1 COL1A1 COL1A2 COL3A1 COL4A1 COL4A4 COL4A6 COL5A1 COL5A2 COL6A1 COL6A2 COL6A3 COL7A1 COL8A1 COL9A2 COL9A3 CP CTHRC1 CXCL10 CXCL11 CXCL12 CXCL13 CXCL16 CXCL9 DCN DEFB1 DLL1 DUSP18 EBI3 EFEMP1 EFNA1 EFNA3 EFNA4 EFNB1 EFNB2 EREG F13A1 F8 FABP5 FADD FARP2 FBLN1 FBN1 FGF11 FGF13 FGF18 FGF7 FN1 FYN GDF9 GNAI2 GNAS GPC3 GPI GSTP1 GZMB HAS2 HBEGF HDC HGF HLA-A HLA-B HLA-C HLA-E HLA-G HMGB1 HP HRAS HSP90AA1 HSP90B1 HSPA8 HSPG2 IBSP ICAM1 ICAM2 ICAM3 ICAM4 ICOSLG IFNB1 IL10 IL15 IL16 IL18 IL1A IL1B IL2 IL27 IL6 IL7 INHBA INSL3 ITGB2 JAG1 KLRB1 LAMA2 LAMA3 LAMA4 LAMA5 LAMB1 LAMB2 LAMB3 LAMC1 LAMC2 LGALS1 LGALS3BP LGALS9 LILRB4 LIN7C LPL LRPAP1 LTB LTF LUM LY6G5C LYZ MATN1 MDK MELTF MFAP5 MFGE8 MFNG MMP1 MMP12 MMP7 MMP9 MRC1 MTMR4 NCAM1 NGF NID1 NPNT NUCB2 OMG OSM PDCD1LG2 PDGFA PDGFB PDGFC PECAM1 PIP PKM PLAT PLAU PLTP PODXL PODXL2 POMC PROC PRSS23 PSAP PSEN1 PTDSS1 PTGS2 PTMA PTN PVR RPS27A RTN4 SELPLG SEMA3A SEMA4A SEMA4B SEMA4C SEMA4D SEMA7A SERPINA1 SERPINE1 SERPINE2 SERPING1 SFTPD SLPI SPON2 SPP1 SPTAN1 TGFA TGFB1 TGFB2 TGM2 TGS1 THBS1 THBS2 TIMP1 TIMP2 TIMP3 TNC TNF TNFSF10 TNFSF12 TNFSF13B TNFSF14 TNFSF15 TNFSF18 TNFSF9 UBA52 UBB UBC VCAM1 VCAN VEGFA VEGFC VIM VTN VWF WNT2B WNT5A ZG16B
Column: Table_2.XLSX-Myeloid-CD4_Tcell-Unnamed_24
Caption: full ranking lists of TNBC analysis using LR hunting and SingleCellSignalR were listed in **Supplementary Tables 2**  Click here for additional data file

Genes (179): ABCA1 ACVR1B ACVR2A ADAM17 ADCY7 ADGRE5 ADGRG1 ADRB2 ALCAM ALK ALOX5 AMFR APLP2 ATP1A3 BEX3 C3AR1 CANX CAV1 CCR4 CCR5 CCR6 CCR7 CD151 CD19 CD2 CD200R1 CD226 CD247 CD27 CD28 CD36 CD38 CD3D CD3G CD4 CD40 CD44 CD46 CD47 CD48 CD53 CD63 CD69 CD74 CD81 CD82 CD9 CD96 CEACAM1 CLEC2D CR1 CTLA4 CXCR3 CXCR4 CXCR6 DCBLD2 DDR1 DPP4 EFNA3 EGFR EPHA1 EPHA4 EPHB6 ERAP1 ERG28 EZR F11R F2R FAS FGFR1 FZD1 FZD3 FZD4 GJB2 HAVCR2 HLA-F HRH4 ICOS IFNAR1 IFNAR2 IGF1R IGF2R IL10RA IL10RB IL15RA IL18R1 IL1RAP IL27RA IL2RA IL2RB IL2RG IL6R IL6ST IL7R ITGA1 ITGA2 ITGA4 ITGA6 ITGAE ITGAL ITGAV ITGB1 ITGB2 ITGB4 ITGB7 ITGB8 JMJD6 KCNN4 KCNQ1 KCNQ5 KIDINS220 KLRC1 KLRD1 KLRG1 LAIR1 LRP1 LRP8 LY96 MET MSN NCSTN NOTCH1 NOTCH2 NT5E OPRM1 OSMR PDCD1 PDCD2 PDGFRA PGAP6 PGRMC1 PLAUR PLPP6 PLXNA1 PLXNA4 PLXNB2 PLXNC1 PTGIR PTPRA PTPRC PTPRF RIPK1 RPSA RXRA RYK S1PR1 S1PR4 SELL SELP SIRPG SLC40A1 SMAD3 SORL1 SPN TFRC TGFBR2 TGFBR3 THBD THY1 TIGIT TLR1 TMEM222 TNFRSF10A TNFRSF10B TNFRSF11B TNFRSF12A TNFRSF13C TNFRSF14 TNFRSF17 TNFRSF18 TNFRSF1B TNFRSF21 TNFRSF25 TNFRSF9 TRADD TRAF2 TRPC3 VANGL1 VIPR1
Column: Table_2.XLSX-Myeloid-CD4_Tcell-Unnamed_25
Caption: full ranking lists of TNBC analysis using LR hunting and SingleCellSignalR were listed in **Supplementary Tables 2**  Click here for additional data file

Genes (206): ACTR2 ADA ADAM10 ADAM12 ADAM15 ADAM17 ADAM9 ADM ADM2 ALOX5AP ANXA1 APP AREG ARF1 ARPC5 AZGP1 B2M BST2 BTLA C1QB CALM1 CALM2 CALM3 CALR CCL2 CCL20 CCL21 CCL28 CCL3 CCL4 CCL5 CD200 CD22 CD274 CD36 CD40LG CD47 CD48 CD52 CD55 CD58 CD59 CD6 CD99 CEACAM1 CFH CLCF1 CLEC2B COL16A1 COL18A1 COL1A1 COL1A2 COL3A1 COL6A2 COL6A3 CSF1 CSF2 CXCL16 CXCL3 DLK1 DLK2 DLL1 DSC1 DUSP18 EDA EFNA1 F12 F13A1 F8 FABP5 FADD FASLG FGF7 FLT3LG FN1 FST FYN GDF11 GNAI2 GNAS GPC3 GPI GSTP1 GZMB HEBP1 HLA-A HLA-B HLA-C HLA-E HLA-F HLA-G HMGB1 HRAS HSP90AA1 HSP90B1 HSPA1A HSPA8 ICAM1 ICAM2 ICAM3 IFNG IFNL1 IGF1 IL16 IL17A IL1RN IL2 IL23A IL24 IL4 IRAK4 ITGB3BP JAG2 KLRB1 LAMA4 LAMB1 LAMB2 LAMB3 LGALS1 LGALS3BP LGALS9 LIN7C LIPC LRPAP1 LTA LTB LTBP3 LUM LY6G5C LY86 LYPD3 MATN1 MDK MELTF MFGE8 MFNG MICA MMP9 MTMR4 NAMPT NUCB2 OSM P4HB PDAP1 PDGFD PECAM1 PGF PKM PLAT PLTP POMC PRSS23 PSAP PSEN1 PSPN PTDSS1 PTHLH PTMA PTN QDPR RARRES2 RELN RLN2 RPS19 RPS27A RTN4 S100A9 SELPLG SEMA4A SEMA4C SEMA4D SERPINE2 SERPING1 SPON2 SPP1 SPTAN1 TFPI TGFA TGFB1 TGS1 THBS1 TIMP1 TIMP2 TLN1 TNF TNFSF10 TNFSF12 TNFSF13B TNFSF14 TNFSF8 TNFSF9 TP53 UBA52 UBB UBC ULBP2 VASP VCAM1 VCAN VCL VEGFA VEGFB VIM VWF WNT7A ZP3
Column: Table_2.XLSX-CD4_Tcell-Myeloid-CD4_T_cell_ligand_Myeloid_receptor
Caption: full ranking lists of TNBC analysis using LR hunting and SingleCellSignalR were listed in **Supplementary Tables 2**  Click here for additional data file

Paper: PMC8420858 (part 7 of 13)
